Paper: PMC11220653
Gene lists read by software from the paper's tables and supplementary files (Rummagene). Names were converted to human gene symbols, whatever the organism studied; row order is not kept.

Column: ADVS-11-2402532-s001.pdf-10-Atom
Genes (9): POLR3G C2 C3 C12orf57 C9 SUPT20H C6 PLAC8 C4A

Column: ADVS-11-2402532-s001.pdf-10-Atom_2
Genes (12): SUPT20H CD82 POLR3H C5 POLR3F NUCLEOLIN C7 C9 PLAC8 C2 C6 CKLF

Column: ADVS-11-2402532-s001.pdf-14-C6
Genes (8): C9 POLR3H PLAC8 SUPT20H C2 C7 C12orf57 C6
